Paper: PMC10589603
Gene lists read by software from the paper's tables and supplementary files (Rummagene). Names were converted to human gene symbols, whatever the organism studied; row order is not kept.

Column: medi-102-e35268-s001.docx-0-Gene
Genes (7): TNFRSF4, GAPDH, CD276, TNFSF4, SLAMF6, KDR, SIGLEC9
